Paper: PMC9130280
Gene lists read by software from the paper's tables and supplementary files (Rummagene). Names were converted to human gene symbols, whatever the organism studied; row order is not kept.

Column: 41467_2022_30557_MOESM5_ESM.xlsx-Fig3E-Unnamed_1
Genes (55): NFE2L1, FOSL2, NFKB2, ESRRA, ATF2, MYCN, TFAP4, JUNB, EGR1, BATF, GLI2, NFKB1, ZNF143, BACH2, PAX5, CLOCK, MYC, NR2F1, SMAD5, MEF2A, BACH1, MEF2B, TGIF2, NR5A1, NR2F2, CEBPG, FOSL1, MAFK, SPIB, SPI1, PBX3, JUND, RELA, NR2C2, MNT, SREBF2, RARA, FOS, MITF, USF2, USF1, SNAI2, MEF2C, REL, TP73, CREB1, JUN, KLF9, SREBF1, MXI1, NFE2, PKNOX1, MAX, ESR2, HNF4A

Column: 41467_2022_30557_MOESM3_ESM.xlsx-SupplData11-Supplementary_Data_11_Differentially_expressed_genes_between_KO_and_WT_genes
Caption: Supplementary Data
Genes (342): ENG, RESF1, ROCK2, TXNIP, CD81, HEXA, HSP90AA1, HLA-DPB1, CENPF, MT-ND4, CBX5, MDK, XPO1, OLA1, TYROBP, PTGES3, SETX, ESCO1, ACTR2, USP7, EMP3, TPX2, HLA-B, NUSAP1, FN1, YPEL3, HSPA9, CTSL, RHOU, USP15, FSCN1, CCT5, MRC1, PLTP, TOP2A, MT-CO2, ENO1, GATM, PRRC2C, VCAN, MMP9, PAK2, TAX1BP1, PLD3, HOOK3, HSD17B4, GNPDA1, CNBP, BACH1, SNW1, EIF4G1, CAST, LDHB, CTNNA1, GIGYF2, CD52, NPC2, VPS35, ETF1, ACTR3, TPM2, ECH1, NASP, FNDC3A, CLTC, FTH1, DDIT4L, SF3B1, ZMYM4, S100A10, SMARCA5, CLEC7A, SCAF11, PVALB, RABEP1, B2M, CKAP5, ARHGAP18, NRG1, PGK1, NDUFS2, SUZ12, EIF4G2, SERBP1, TTC3, CSDE1, S100A8, TOP2B, TMOD3, SET, CYBA, HSPA4, SNX6, MSN, FABP3, CTSD, HNRNPA3, TMSB4X, G3BP2, SPARC, ANXA6, H4C3, IFI6, PPM1N, DNAJA1, RSL1D1, TREM2, DNAJC13, FOS, IGFBP7, STAB1, C3AR1, FAR1, GDI2, EFR3A, CCND1, MT-ND4L, COL1A2, SAMSN1, CCL3, FABP5, FCGR2B, LRPPRC, PEPD, ANXA2, TPI1, HPGDS, SHTN1, LSP1, LY96, DDX18, OSBPL8, HMGN2, SUPT16H, STMN1, ASPM, DLGAP5, TRIP12, APOL4, HSP90AB1, NUCLEOLIN, KLF6, VIM, TPR, PHGDH, EIF4B, GOLGB1, DYNLT3, APOC1, FCGBP, LARS1, KIF2A, MKI67, HDLBP, IQGAP2, S100A1, SKIC3, GRN, ZFR, HSPD1, GSPT1, NRDC, MT-ND1, RPL27A, IFITM3, IK, TAGLN, HNRNPU, HIF1A, PJA2, RAB8B, NAA15, A2M, BIRC6, LPL, UGP2, EGFL7, YES1, S100A9, BCLAF1, CALD1, PPIL4, STAG2, PCM1, HNRNPAB, IFI16, VSIG4, PA2G4, ADH5, CCL2, H2AC20, PRR14L, SYNE2, SSB, CAPZB, GRB2, ZNF106, STIP1, PABPN1, IFNAR1, VPS13C, HLA-DRA, EPS15, MT-ND2, PRP4K, LAPTM5, PPIB, EZR, BASP1, PDCD6IP, AHNAK, XRCC5, SPP1, APOE, F13A1, GIMAP4, NCF2, SNX2, HSPA8, H1-3, MT-CO1, TASOR, S100A4, CD36, MGMT, XRN2, ASGR2, HADHA, CD14, IQGAP1, ITM2C, C1QB, DAB2, PRKDC, ISG15, CD86, CEP170, SETD2, ATP5F1A, RAB10, VPS26A, PTBP3, CMAS, ELF1, DMXL2, PSMC4, NSF, SIGLEC1, MOB1A, SNX3, ADAP2, IPO7, MT-CYB, ARHGEF12, CPNE3, MT-ATP6, CCND2, PPIP5K2, KIF11, ACAP2, ACAT2, CALR, DDX3Y, PSIP1, MEF2C, MAP4K4, TARS1, MTUS1, CCDC170, WWP1, LCP1, TCEA1, THRAP3, CCT8, H1-4, EMB, NPM1, OGFRL1, SLC11A1, PGAM1, TMPO, GPR34, CDC42, MT-ND3, LDHA, PSMD7, IER3, MT-CO3, PPP1R7, SAMHD1, BAG5, TLN1, IFI44L, ACBD3, ARCN1, NARS1, NT5DC2, HMGCS1, BLVRB, MARCKS, GPNMB, RALB, OSTF1, CERT1, MAP4, ICAM1, IMMT, DCPH1, SRRM1, ARPC5, NDUFV2, CALCOCO2, PTK2, S100A13, SMCHD1, SRP72, KIF5B, TOP1, MYO5A, RANBP2, TPM3, LYVE1, YWHAE, CTR9, PDK4, ANXA1, H1-5, PYGL, MX1, HNRNPA2B1, COL1A1, HM13, TPM1, COL3A1, EPRS1, ETS2, ACADM, DCP2, LPCAT1, BPTF, CHD1, CDV3

Column: 41467_2022_30557_MOESM3_ESM.xlsx-SupplData11-Unnamed_7
Caption: Supplementary Data
Genes (382): PJA2, NT5DC2, ACTR2, STMN1, ARPC4, RABEP1, ENG, LAMTOR1, CCND1, A2M, EIF3A, NDUFAF8, ITSN1, IFI44L, ALOX5, CD44, UACA, CALD1, SPP1, EPB41L3, FNDC3A, CALCOCO2, IGF2BP2, MKI67, MT-ND4L, ACAP2, HUWE1, HMGB1, PLEKHO1, IQGAP2, TPM3, CENPU, AARS1, MT-CO3, NUPR1, TAX1BP1, FN1, H4C3, COPB2, WAPL, QKI, MYO5A, IFI16, ARPC5, COL1A2, CCND2, H1-2, CEP170, ADSS1, SETX, GGT5, NCF2, RAB11FIP1, VSIG4, DMXL2, VCAN, IGFBP7, SHTN1, SQLE, TRIP11, ZNF217, CALR, FCN1, ANP32E, STAG2, SLC40A1, SETD2, HECTD1, CDC42, MT-CO1, DDIT4L, S100A10, SLK, FXR1, HOOK3, SCAF11, PABPN1, GMFG, MORF4L1, FTH1, EEA1, HADHA, ZEB2, CCL3, AMDHD2, PSIP1, BASP1, FAR1, TRIP12, ZNF106, TLN1, LAPTM5, ZFR, PLTP, SLC7A8, CMAS, PYGL, HMGA2, H2AC20, SMARCA5, NARS1, NIPBL, THRAP3, CEP350, CCL2, DDX24, LYVE1, PEPD, NEU1, NPC2, XRN2, S100A9, WDR26, NUCLEOLIN, CTSD, ATRX, CYBA, PTK2, BZW1, LDHB, GRN, PAK2, TBC1D15, CLIC4, LRPPRC, RAB8B, MRC1, S100A8, PTBP3, DICER1, BAG5, ACTR3, DCP2, RAB10, KIF5B, GNPDA1, COL3A1, PPP2R5A, TNFAIP8, TTC3, HSD17B4, ROCK2, MAP4, GATM, MT-ND4, ALDH2, DNMT1, H1-4, LARS1, TCEA1, CHD1, MSN, TARS1, EMB, IMMT, PRDX4, IPO7, SCP2, APOC1, NASP, FOS, CD63, CAPRIN1, ANXA2, LDHA, LITAF, H1-5, TMSB4X, SYNE2, YWHAE, FCGR2B, PHGDH, CTSL, VAV3, UQCRC2, RTF1, ADAP2, LCP1, G3BP2, KIF2A, PGK1, KYNU, MT-ATP8, SELENOW, MAFB, ARHGAP18, CAST, B2M, RESF1, MT-CYB, NUDC, CLTC, SMC3, PCM1, RGS10, WWP1, PVALB, UGP2, F13A1, GLUD1, TASOR, ACOX1, TFEC, YPEL3, IFI6, CERT1, SRBD1, ANXA1, UTRN, SON, TPR, MX1, SLC44A1, SAMSN1, VPS26A, TOP2A, TOP2B, CBX5, PIK3R1, SNX2, NDUFS2, SIGLEC1, TPX2, PRP4K, RDX, SUPT16H, GYPC, SAMHD1, JAML, WASF2, CARD16, GPR34, HMGN2, ACBD3, ESCO1, C1QC, BCAT1, GIMAP4, HNRNPA3, MT-ND5, SNX6, SPARC, EGFL7, KLF2, BIRC6, HSPD1, SMCHD1, LMNB1, C1QB, TREM2, CYFIP1, CHD4, C3AR1, CALM2, ENO1, RFC1, RALB, GRB2, ELF1, PRDX1, COL1A1, HSPA4, S100A1, ATP5F1A, MTUS1, EPRS1, HMGB2, TMOD3, MOB1A, CD52, SNW1, HDLBP, PRRC2C, DLGAP5, PDCD6IP, EZR, CD36, NRDC, LPCAT1, HLTF, SKIC3, YES1, CD14, MT-ND3, ABCA1, PPDPF, S100A4, PLD3, OGFRL1, MT-CO2, MT-ATP6, TNNT1, OAS1, TAGLN, SLC18B1, RETN, ATP6V0B, HNRNPR, WNK1, SF3B1, MEF2C, TXNIP, IDH2, CSNK1A1, TMA7, EIF4B, XPO1, SSB, ARCN1, DAB2, CENPF, STAB1, DNAJC7, PTGES3, RAD21, ISG15, HLA-DRA, NPM1, ARRDC4, CSDE1, CKAP5, MT-ND1, OSBPL8, KIF11, EPS15, HNRNPU, TPM1, NAPRT, KLF3, ARHGEF6, CTNNA1, PPIB, GDI2, MT-ND2, VPS13C, SF3B2, FABP3, ETS2, AFDN, TMPO, SELENOP, BROX, CCDC170, ADH5, NDUFV2, NDC80, H1-3, SLC16A3, UBA6, GIGYF2, HM13, FCGBP, CNBP, ARHGEF12, IK, RNH1, NRG1, ASGR2, GNPTAB, XRN1, CXorf38, TPM2, XRCC5, PRKDC, LGMN, TMIGD3, SRFBP1, CD81, MARCKS, VIM, SRRM1, DOCK2, CNTRL, SUZ12, EIF5A, VPS35, FABP5, HSP90AB1, DBI, LAIR1, AHNAK, APOE

Column: 41467_2022_30557_MOESM3_ESM.xlsx-SupplData11-Unnamed_14
Caption: Supplementary Data
Genes (504): MTUS1, DDX24, DOCK8, PARP4, ISG15, CD86, FNDC3A, EZR, PA2G4, SMARCA5, IL6ST, RNASE6, PREPL, VIM, VAV3, CTSZ, TREM2, LRPPRC, DEK, HADHA, COPB1, CD36, NPM1, KIF11, HDLBP, TMEM170B, CEP55, PSIP1, YES1, CD74, MT-CO3, AKAP11, ANP32E, PBRM1, NBN, KDM7A, VPS35, ABHD12, PCM1, CEP170, RAB11FIP1, STMN1, CCL13, LYVE1, NLN, NDUFB3, FSCN1, CENPU, H1-2, EIF5B, STAG2, RGS18, SMC4, TMEM259, ZFR, ARL4C, MT-CO1, COL1A1, HIPK3, GDI2, DNMT1, PAFAH1B1, CD81, IDH1, MYO5A, EFTUD2, ACTR3, TPM4, LY96, NDC80, PIK3R1, IGF2BP1, H1-4, HM13, ANP32A, SQLE, S100A10, VPS4B, MT-CYB, CARD16, SSB, IFI6, HPGDS, SELENOP, PLEKHO1, ATP5F1A, HSPD1, DAD1, S100A9, SERBP1, FIP1L1, APOC1, PGK1, MT-ND3, MT-CO2, CTSD, CDK1, GNPDA1, IK, TAGLN, CPSF3, S100A4, MGAT1, SLK, HNRNPM, CHD1, RPL27A, MAN1A1, ANXA1, ATP1B1, NAPRT, ATP6AP2, ATP6AP1, ATAD2, ARHGAP18, KLF3, AGFG1, HMGA2, HNRNPU, CCDC25, PLAAT3, ACP5, EPS15, FAR1, PRPF40A, C1QB, CNBP, NDUFV2, SLC44A1, RAB14, CCND1, EIF3D, BLVRB, TMOD3, CLNS1A, PJA2, USP15, MT-ND4L, ATG3, EPB41L2, NUDT5, RNF181, THRAP3, HCLS1, DAB2, DNAJA1, EMP3, DNAJC13, APOL4, CLINT1, SLCO2B1, BTF3L4, TPI1, CBX5, TUBGCP2, EEA1, PSAP, IFITM3, PPIB, CUL3, SKIC3, LMNB1, MT-ND4, EPB41L3, VDAC1, XRCC5, C1QA, SEC23IP, CCT5, PKM, NDUFS2, S100A1, UGP2, FN1, EIF4G2, ACBD3, MARCKS, HMGN2, IGF1, CHCHD2, CTNNA1, XPO1, CD14, CCT6A, TMSB4X, PAK2, OSTF1, IGF2BP3, ADAP2, HNRNPAB, ABCA1, MSN, H1-3, TALDO1, HNRNPA2B1, HEXA, ESD, HOOK3, CTSC, COLGALT1, TPX2, FABP3, CSDE1, RANBP2, APIP, OPA1, CENPF, CDV3, DNAJC8, LDHA, HSPA4, MAP4, UQCC2, TYMS, PRKDC, MT-ATP6, S100A13, ENG, TPM2, EIF4B, GIMAP4, FCN1, HERPUD1, BLVRA, TRIP12, PRR14L, F13A1, IFI44L, CLEC7A, ALDH2, MAFB, HLA-E, PPM1G, FCGBP, HSPA9, PDXK, CRNKL1, ST13, RSRP1, LENG8, CAP1, CALD1, RGS10, COPB2, STIP1, EPRS1, CCDC6, MX1, XRN1, RCOR1, SLC3A2, HLA-DMA, TUT4, GSPT1, BROX, DDIT4L, SNX6, TIMP2, LYZ, SYNCRIP, ZNF217, SNX2, MKI67, MMP14, YPEL3, OGFRL1, NPC2, KIF14, AP3B1, LCP1, SLC11A1, MRPS34, RNF7, CTSL, LAPTM5, SF3B1, MT-ND1, TARS1, PTBP3, ANXA2, CLTA, GHITM, VPS13C, SLC18B1, CCT3, RAB8B, PSMB5, H2AC20, HNRNPA3, SET, DMXL2, ACAP2, ETS2, NUDC, GATM, NUPR1, NIPBL, CAB39, BCAT1, G0S2, DCPH1, TPM3, PTGES3, NARS1, DLGAP5, EBP, RHOU, SNX3, NUCLEOLIN, HMMR, DCP2, KPNA2, MYH9, ETF1, H1-5, SETD2, RFC1, PRDX2, ASGR2, SRP72, CRYBG1, NEU1, ROCK2, GPNMB, PYGL, MS4A6A, JMJD1C, RAB32, CCL2, CALR, LPCAT1, CORO1C, NCF2, IDH2, ASPM, SPART, BASP1, TNFAIP8, CUL4B, ECH1, IQGAP2, LGMN, FYTTD1, TPR, TTC3, LDHB, PSMC4, PDHA1, APOE, XRCC6, CAST, NUB1, G3BP2, GNG2, TUBB, ARRDC4, CCND2, TCP1, MT-ND2, RCSD1, SCD, ZNF106, CD63, TMBIM6, FTH1, CCL3, AHNAK, RPS12, GNAI3, ZC3H15, STAB1, CSF1R, ATP6V0B, PGAM1, CKAP5, CCT2, SIGLEC1, PHF20, SPARC, PPIL4, CSNK1A1, TMPO, SYNE2, ENO1, NRDC, PLD3, VSIG4, A2M, BIRC6, NUSAP1, IFI16, CCT8, GRB2, SAMSN1, ROCK1, CCDC93, DLD, WSB1, SNW1, CALM3, DHX9, IGFBP7, UBB, RFLNB, CDC42, SLC25A5, ARPC5, SAMHD1, ZNF267, HLA-B, GRN, TSPO, WAPL, XRN2, HSP90AB1, GPR34, ARCN1, TASOR, PDCD6IP, CYBA, SMCHD1, CLTC, C1QC, RALB, EMB, PTTG1, NT5DC2, KNL1, SPP1, MEF2C, HINT2, SESN3, B2M, RPL36A, H4C3, ATP5PB, CAPZB, TCEA1, CALCOCO2, KIF5B, HMGB2, AHCYL1, MNDA, NCAPG, LSP1, PLTP, LGALS1, MRC1, MAP4K4, ACTR2, FERMT3, EIF1AY, DOCK2, ESCO2, DCTN1, DUT, CAPRIN1, RPS4Y1, HMGB1, RAB10, CNDP2, TOP2B, SUPT16H, RESF1, HSD17B4, BNIP3L, VPS26A, TXNIP, UNC93B1, WASF2, VCAN, BZW1, FCGR2A, BST2, CPM, PHGDH, YWHAZ, S100A8, CMAS, LYRM2, ADD3, COL1A2, RETN, TOP2A, HSPA8, IARS1, ELF1, ADSS2, DHRS9, TLN1, PRDX1, MCM4, IMMT, CKAP2, NRG1, CLIC4, ARHGEF6, CERT1, VCP, ABCF1, LARS1, TPM1, HSP90AA1, TESC

Column: 41467_2022_30557_MOESM3_ESM.xlsx-SupplData11-Unnamed_21
Caption: Supplementary Data
Genes (412): ROPN1L, RPS3, IVNS1ABP, RPL11, ATP6V1D, GLIPR2, NACA, RPL29, EIF3A, ACSM3, CA2, ATP5F1A, RPL32, GCA, TGFBR1, HSD17B4, RPLP0, PLPPR3, NFKBIA, MACROH2A1, RPS3A, CHI3L1, HLA-DPA1, WSB2, PILRA, SELPLG, RPL18, GASK1B, PRKCA, ARAP2, LSM6, AZU1, LY6E, RASSF5, CD52, MXD1, RPL13A, MT-ND5, SCIMP, RPL14, STAC, ARRDC3, ARL4A, RPS5, HMGA1, CYFIP2, NQO2, SAMSN1, CMTM2, SOWAHC, RPL19, TBC1D15, S100A13, SERPINF1, RPS16, FXYD5, SOCS1, DSC2, ETS2, ADISSP, PDIA6, DUSP6, ARG1, ADI1, RPL5, DGAT2, RYBP, SLCO4C1, ROGDI, RNF149, MT-ND4, GRN, CDKN1A, MT-CO3, PPA1, BCL2A1, SPINT2, NPM1, PGAM1, AKIRIN2, CR1, GRK6, SRGN, EVI2B, LBR, HLA-C, RPS12, ERP29, TAX1BP1, RGL4, RPL6, RPLP1, HSPD1, GPBAR1, ELOB, CAT, CEBPD, ABHD5, IGSF6, TXN, CPVL, CSF2RB, THBS1, RNH1, RPS14, SLC25A6, IL10RA, PADI4, DES, UBE2F, LTC4S, STEAP4, SLC19A3, RPS18, ICAM3, LYZ, CAMK1D, TBX3, STMN1, RPS27A, TUBA4A, ITM2B, ERRFI1, DPYD, TASL, PABPC1, ZEB2, FTH1, APMAP, UQCRH, GAS7, PYGL, RPS8, FCGR2B, JAG1, RPL21, SLC2A3, EIF3H, S100A6, UGCG, SOCS2, TMEM154, CAP1, IL7R, PPARG, CD24, RAB27A, CLEC10A, RPS7, RPL35, YPEL3, CLEC7A, TNNT1, MT-ND2, MS4A6A, NKG7, RPL4, FPR1, IFI30, LTB, RBP7, S100A11, SLC29A1, TXNIP, ID1, GLUL, TMEM273, LAIR1, CD163, VNN2, CSTB, EPAS1, SMCHD1, RPL24, SDCBP, CST3, RPL10A, RPL23A, KLF2, RGS10, RPS23, ASGR2, RPL9, TMEM45B, EMP3, PIK3CB, RPSA, CD69, CAPZA1, EIF3M, S100A8, RNASE2, HP, H1-2, SNX10, H2AC6, CAB39, H3-3A, MAP2K6, MRC1, GDI2, S100A9, CSTA, RAB32, FPR2, LST1, MCOLN1, EIF3K, EXOC6, RPL8, BTG2, NDUFV2, MLF2, RPL7A, MMP25, EEF1D, SLC44A1, CDKN2D, LUM, LMNA, LPGAT1, RASSF4, SH3BP5, HNRNPA1, LY86, TSPAN2, SLC38A2, SVIP, NOP10, CCDC170, SAMHD1, PTAFR, DAZAP2, EIF4A2, EEF1B2, TFEC, RBPJ, PNRC1, S100A10, CXXC5, PRTN3, FCGR3B, VASP, SORL1, MYL6, CDA, ATP5F1D, RACK1, FGL2, SESN3, RPL28, C1QA, IFRD1, REEP3, RPL27A, PLP2, UBL5, NFIL3, CD55, IFITM2, SLC75A1, IFITM3, GABARAPL2, CCDC125, RPL12, DUSP1, MYB, IL13RA1, APOL4, STK17B, CACNB4, RPS13, H3-3B, CD14, STXBP5, S100A12, TAFA2, ADA2, CYTIP, LDHB, RIPOR2, RPS6, NUP58, CHI3L2, CD84, FBXL5, CCPG1, RPL7, CD1D, RPL26, ALCAM, KIF13A, RHOC, MCEMP1, EIF3L, HSP90B1, MT-ATP6, PPFIA4, NOP53, MYL12A, CD36, PLSCR1, NUCLEOLIN, LITAF, LRRC8C, EIF3E, TSPO, NLRP3, RPS6KA3, RPL22, MIS18BP1, FAM13A, S100A4, RPS27L, FAM89A, ADGRE5, SLC11A1, RPL15, RPS24, NABP1, CD33, TALDO1, ARPC5, RPL18A, SLC25A5, ATP5F1E, TNFSF13B, CSF1R, LILRB4, SYNE1, CALR, S100P, RPS15, EEF1A1, N4BP1, UBE2D1, PPIA, FOLR3, GLRX, ABTB1, IL1R2, TMBIM4, TRIM22, IER5, HLA-DPB1, MSRB1, TRMT112, RPL3, PAPSS1, RPL10, ARID4A, EIF3F, PLA2G7, CALM1, BASP1, C5AR1, TFDP2, ARHGAP18, APRT, CORO1A, BNIP3L, UBC, BRI3, MT-CO2, PTPRC, CFD, B2M, SLC12A6, BST1, HLA-DRA, HGF, BHLHE40, GLT1D1, MAP1LC3B, ANXA3, CKLF, FOSB, ATP5MC2, FOS, CHPT1, ALOX5AP, DPP7, CACNA2D3, HSPA1A, NCF1, EEF2, TSC22D3, ARLN, CLEC12A, CISH, CLEC11A, IFNGR2, MPC2, NRG1, RPS19, SERPINB2, TAF7, GRID2, PLBD1, RPL13, UGP2, YBX1, RPS9, CTSZ, DHRS7, RPS11, PLD4, RPS2, UPP1, RPS4X, RPLP2, STK4

Column: 41467_2022_30557_MOESM3_ESM.xlsx-SupplData11-Unnamed_28
Caption: Supplementary Data
Genes (377): FGL2, RPS3A, ARG1, ZCCHC24, CPVL, PTK2, DPEP2, FCER1G, GLT1D1, CALM1, GAS7, F13A1, APOL4, NDUFV2, COMT, CISH, PLEKHO1, CD74, FAM89A, TAF7, RPL3, SUGP2, SLCO4C1, ERP29, THBS1, LAT2, SLC25A6, NPM1, HLA-DRB1, NKG7, S100A10, RPL19, TXNIP, LAIR1, RPS3, RPLP0, NDUFA1, LYZ, NOP53, PLD4, BNIP3L, BTG2, SLC44A1, EEF1D, EIF3A, VIM, UPP1, C5AR1, PNRC1, MT-ND2, DGAT2, MCEMP1, MT-ND5, CA2, PADI4, PPA1, S100A4, LSM6, RPL9, YBX1, CD163, DES, RGL4, HLA-C, CORO1A, NRG1, RACK1, IER5, RPS2, LITAF, GCA, ARRDC3, LILRB4, UBC, SNX10, MPC2, HGF, STEAP4, CHI3L1, UGCG, PHLDA1, RPS18, ARLN, MYL12A, RHOC, IL1R2, RPS4X, CKLF, GRN, SORL1, UBALD2, AP2S1, RBP7, ERRFI1, MXD1, SOCS1, ARL4A, MT-CO2, TFDP2, PHC2, GLIPR2, MCOLN1, CACNB4, RPS6KA3, FCGR3B, RPS23, FTH1, ITM2B, ARAP2, PABPC1, PIK3AP1, RPS24, TXN, VCAN, H1-2, ABTB1, SVIL, SYNE1, ROPN1L, ADGRE5, CD1D, MYL6, RPL14, SMCHD1, N4BP1, IGSF6, ID1, CEBPD, VNN2, HLA-DPB1, ELK3, CMTM2, WSB2, LSP1, AFDN, FOLR3, FPR2, BTF3, IL13RA1, HACD4, UGP2, S100A11, IFITM2, KLF2, FUCA1, PPARG, CAB39, SELPLG, SLC19A3, GLRX, H2AC6, CCDC125, EEF1B2, IVNS1ABP, SESN3, PRKCA, RPL7, RPL7A, PYGL, SLC11A1, SPINT2, SULF2, PLSCR1, TAX1BP1, SVIP, SLC29A1, HIP1, BCL2A1, RPL10, CD36, ARPC5, ARHGEF10L, SOWAHC, NAV3, RPL13A, CAMK1D, RPS6, STK17B, RPL23A, REEP3, RPL18A, TBC1D10C, DSC2, GK, RPL18, ROGDI, NACA, H3-3A, CYP1B1, CYTIP, CLEC12A, RPL15, MINDY2, CD55, PLA2G7, MT-ND4, TBX3, LMNA, CSTB, RAB32, MLF2, CLEC11A, S100A13, PRTN3, KLHL2, CACNA2D3, YPEL3, RPS19, CLEC10A, AZU1, LST1, LTB, RPS7, RASSF4, CR1, HLA-DRA, LTC4S, C1QA, ELOB, SAMSN1, SDCBP, CAP1, POU2F2, PLPPR3, CST3, RPL22, TFEC, RPL11, RASSF5, ZEB2, GLUL, OST4, NT5DC2, TNFSF13B, DYSF, IFRD1, FXYD5, CCR2, CXXC5, MYB, RPL6, RPL12, ADI1, MT-CO3, MARCKS, GABARAPL2, DPP7, S100A12, PLP2, RPL13, RPS9, PLXNB2, TMEM176B, S100A6, TGFBR1, PLBD1, CHI3L2, ABHD5, ATP5F1E, BST1, ETS2, CYFIP2, DUSP6, RPL29, CD69, CD52, SYTL1, BASP1, FPR1, IFNGR2, HLA-DPA1, APMAP, HLA-DQA1, TRIB1, EGFL7, PRKCB, MAP1LC3B, SERPINF1, SLC25A5, RPS13, RNH1, HMGA1, PIK3CB, LRRC8C, CAPN2, CD24, LYST, PPIA, MSRB1, BRI3, CFD, NQO2, RPL4, TRMT112, RPL10A, FCGR2B, ANXA3, LY86, RYBP, CSF2RB, MAP2K6, SERPINB2, CDA, JAG1, EVI2B, RGS10, RPL8, RPSA, PDIA6, TSPO, UBL5, ADISSP, ANXA11, MACROH2A1, HNRNPA1, PGAM1, RIPOR2, SLC2A3, ADA2, TMEM273, SOCS2, ICAM3, GASK1B, HP, S100A8, CSF1R, RPS5, TAFA2, TNNT1, MMP25, RNF149, IL7R, RPS16, RNASE2, TSC22D3, TSPAN2, ZDHHC2, CDKN1A, RPS8, CCPG1, CTSZ, TNFSF10, EPAS1, MIS18BP1, LBR, STXBP2, FOSB, NUCLEOLIN, EEF1A1, RPS27L, CSTA, CALR, GRID2, RPL5, AKIRIN2, ATP2B4, CD37, UBE2F, G6PD, NOP10, DAZAP2, KIF13A, FOS, MRC1, S100A9, SRGN, NCF1, MS4A6A, ALCAM, CD84, B2M, PRNP, HSP90B1, S100P, SAMHD1, ACSM3, AHNAK

Column: 41467_2022_30557_MOESM3_ESM.xlsx-SupplData11-Unnamed_35
Caption: Supplementary Data
Genes (393): HRH2, MITF, NUCLEOLIN, REEP3, MSRB1, CHCHD2, H2AJ, HACD4, ESYT1, RPLP0, IFI30, PNRC1, PSAT1, VSIG4, TAF7, MS4A7, HLA-DRB5, COL3A1, S100B, SERPINA1, COL1A2, FLNA, LRRK2, CMTM2, MTHFD2, COX7C, SLC3A2, MXD1, HSPA9, BHLHE40, UGP2, SPN, RPS3A, CEP350, RPL21, EEF2, RPL18A, RPS9, RPL23A, DENND11, ADA2, CTSS, LSP1, OGFRL1, DAB2, SLC7A5, TLR2, VNN2, ADRB3, DNAJC10, PHF20L1, LARS1, GCA, CCL2, HNRNPA1, ORAI2, CISH, FCGRT, RPL13A, SOCS1, NAAA, PHGDH, RPS23, IKZF1, HLA-DQA1, TAX1BP1, IDI1, MCOLN1, ALCAM, PTP4A3, PLXDC2, MMP9, MT-ND4L, UQCRH, LTB4R, BCAT1, FLT1, DOCK2, LY6E, ARL6IP5, RPL8, CD302, ENTPD1, EIF3E, HP, RPL4, IL1R2, IER5, RPL34, PDK4, CCND2, RSRP1, AFDN, CD163, PADI4, STAB1, IRAK3, N4BP1, RPS4X, STON1, LGALS3, VDAC1, RPS15, LST1, C1QA, LMNA, RPS25, ZFP36L2, RPS3, SLC7A2, ENO1, RPS18, NOP10, CHI3L1, MEF2C, CD74, RPL26, RPL32, PLAC8, PCNX1, AQP3, RPS19, GLT1D1, PRKCA, ANP32B, CCR6, ANXA3, FAM13A, ATP5ME, RPL15, CD93, CAPZB, PECAM1, CAB39, SPRED1, FUCA1, SLC19A3, NCOA4, EIF4EBP1, SUCNR1, HLA-DMB, RPS20, RBP7, RPL36, RPL27A, CTSC, SCD, EEF1B2, RIPOR2, HMGB2, GPI, SLC16A3, NRP1, ADI1, SPARC, LTB, DUSP6, MT-ATP6, PRKCB, CSF2RB, NHSL2, HSPA1A, VAT1, STXBP2, CD70, JAML, TMEM176A, HLA-DRB1, H1-2, CD14, NINJ1, CAMK1D, CSTB, PPT1, H3-3A, RPS14, ANXA5, PIM1, RACK1, IL18R1, RPS27, EPRS1, MT-ND2, UGCG, EIF2S2, STK4, MYL6, IER2, TARS1, HSD17B4, SLC25A6, CALM3, CLEC5A, SOCS2, RPL12, CDA, SHMT2, TSC22D3, DSC2, USP48, RPL14, CALM1, HLA-DQA2, AKAP13, SULT1A1, RPL7, RPL37, RPS15A, AARS1, PIK3AP1, GRID2, MT-ND5, COMT, SYNE1, CD69, ATP5F1D, BTG2, OLIG1, S100A9, EGR1, MZT2B, RPL7A, S100A4, IL7R, JUNB, FOS, RASSF5, S100A6, RPL3, GNPTAB, DPYD, APOL4, PGAM1, CLEC4A, RAN, TFDP2, PPDPF, RPS8, ARG1, ABR, ALOX5AP, CYTL1, YPEL3, TPI1, TMEM273, FLVCR2, DPEP2, BNIP3, IL3RA, NFKBIA, RPL35, ABHD5, RPL9, KIAA0040, PPIA, RPS11, SAT2, TUBB, ITGB2, RNF141, RPL22, APLP2, HLA-DQB1, SRGN, RPS29, MRC1, METRNL, VSTM1, IVNS1ABP, MCEMP1, VMP1, UCP2, MBIP, RPL5, CIITA, MT-ND4, RPS13, GADD45B, HLA-A, CXCL8, CLEC4E, RETN, TAGLN2, SQSTM1, RGS10, RHOBTB3, ZFP36, RPLP2, RPS2, RPS6, HCST, RPL39, TNNT1, ST8SIA4, KLF2, SVIP, GSTP1, PPA1, ZFYVE26, EGR2, MCL1, CD37, TBC1D15, BIN2, S100P, CR1, ZFP36L1, IFITM3, TMEM176B, RSL24D1, TLE5, HMGA1, ANKRD44, HLA-DMA, CFLAR, ACTN1, YBX1, KRT18, RPS21, RPL10A, RYBP, LDHA, MAFB, RPS12, RPL18, H2AC6, RPS5, SLC11A1, PEPD, IGSF6, IL1RN, MYC, NAMPT, ANXA11, RPSA, P4HA1, RPL10, TALDO1, ATF4, HIPK2, CD84, RPL28, RPL29, GAPDH, SLC25A37, HLA-DPA1, SLC40A1, LAPTM4B, EPAS1, RPL24, RPL37A, BTF3, CYFIP2, IARS1, YARS1, UTY, RPS24, CHI3L2, HLA-DRA, GLIPR1, BCL2L11, ABTB1, CD2, RBM3, TET2, MSRA, RPS16, ERRFI1, MIF, TLR4, RPL13, TSPO, MAP1LC3B, FTL, RPL19, DUSP1, RAB11FIP1, SLC27A3, NRG1, FCN1, PTAFR, CARD8, CD24, TIMP1, TRIB2, HLA-DPB1, CTSD, RHOC, KIAA0930, LPAR6, MBNL1, CDKN1C, EEF1A1
